Paper: PMC11320448
Source: Rummagene, which extracts columns of genes from supplementary tables. Genes are given as human symbols even where the study used another organism, and not in the table's order.

Column: mmc1.xlsx-Sheet1-ATF4_activating_genes
Genes (27): ASNS, ATF3, ATF4, ATF6, CCL2, CEBPB, CEBPG, CXCL8, DCP2, DDIT3, DIS3, EXOSC1, EXOSC2, EXOSC3, EXOSC4, EXOSC5, EXOSC6, EXOSC7, EXOSC8, EXOSC9, HERPUD1, IGFBP1, KHSRP, NFYA, NFYB, NFYC, PARN
